Paper: PMC10049485
Gene lists read by software from the paper's tables and supplementary files (Rummagene). Names were converted to human gene symbols, whatever the organism studied; row order is not kept.

Column: ijms-24-05275.nxml--Oligo_Name
Genes (13): APOL1 CASP1 CCL23 CFH GAPDH IFIT2 LAMP1 LAT2 LIPA MRGPRX2 PCNA SERPING1 STAT1
